Paper: PMC13691303
Source: Rummagene, which extracts columns of genes from supplementary tables. Genes are given as human symbols even where the study used another organism, and not in the table's order.

Column: Supplementaryfile1.xlsx-Supplementary_Material_1-TNF
Genes (970): ROCK1, NR1H2, NAMPT, KCNH5, LRRK2, HTR6, ITPK1, CYP11B1, SERPINA3, SIRT1, GPR35, QPCT, GATM, AMT, MAPK10, FURIN, PTGES, CHRNA7, BRAF, CXCL12, MAP2K1, FGF1, XDH, AGTR1, CXCR1, CASP8, SUPT16H, CMA1, CCNT1, AADAT, MET, MSX1, ALAD, GRIN1, PAH, CHRND, DUT, PIN1, LXN, MARK3, SERPINE1, SLC29A1, PNLIPRP1, FLT1, PNP, PLD2, ALDOA, PTGIS, HMOX2, BIRC7, CDK2, TNNC1, GHSR, PRSS2, C1QB, TYRP1, UNG, APOBEC3G, MMP3, RPS6KA1, GCK, GABRA1, GIP, C1QC, PRSS3, MGA, HDAC4, CYP51A1, CCNE2, PDE4B, TTR, PTPRF, RBP3, ABCB1, PPARA, HRH1, ITGA5, MYBL1, C3, MTNR1A, VEGFA, STK3, CD1D, PCNA, TNNT2, SOD2, BRS3, CBR1, TNKS2, PRKCB, MERTK, MDH1, F3, HDAC2, CHRM4, RPS6KA3, HBB, IKBKG, SULT1C4, AHR, PSMC5, PIM2, SLC10A1, NR1I2, NCKAP1, SLC5A2, F2R, WEE1, PTPN2, ADRA2A, ADK, GRIA2, NCSTN, SLC6A3, SSTR4, POLA1, MCL1, LYN, IDO1, CDK1, MLYCD, PASK, ACVR1B, TBX5, P2RY12, DHODH, PDIA6, HMGCR, FDPS, MDM2, RAB5B, DGAT1, CAV2, L3MBTL1, HARS1, HSD17B1, PRKCE, MMP1, MCCC2, PRKCA, ACE, PRKAA2, HK3, CXCL8, RAD52, DCLK1, EPAS1, GP6, RARB, ABCB11, MAPK3, SLC6A9, REN, DAPK3, AKT2, PTGFR, FFAR4, DPP9, DRD1, BCL6, ADAM17, CCNA2, AURKB, PFKFB3, CASP1, PAK5, CES1, PTPN6, HCAR2, CBX4, MED7, GAK, MAPT, PRCP, MMP7, FKBP1A, GNRHR, CYP3A4, TPX2, TYK2, CDK5, GLUL, RIPK2, CDK7, SLC12A7, ACO2, SQLE, APP, CD1A, IMPDH1, EPHX2, NQO1, NR3C1, NMB, ABL1, TUBA1A, FADS1, CETP, SRC, GABRB2, P2RX3, MPG, HMOX1, GSTA2, ABCG2, PRTN3, CA2, FGF10, PDK4, CYP21A2, PLIN1, SSTR5, CYP11B2, PIK3CB, CAD, AGPS, IDI1, IRS1, PDE8A, CCL5, RORB, INHA, ATP1A1, EPHA7, NRP1, MYC, TOP2A, CSTA, PANK1, DDAH1, GNG5, SERPINC1, ANXA5, CTSD, PTPN22, FFAR1, TYRO3, PDE5A, NOS3, TBXA2R, NOX4, PADI4, PIK3CA, MKNK2, GSK3A, SIRT6, NR1I3, GPC3, TERT, APEX1, KCNH3, S100B, POLB, VCP, CHRNB1, CYP7A1, CTSV, BCHE, MC3R, ADRB1, LTA4H, SCMH1, DMPK, NCF4, CHRNG, SMS, SLC9A1, PKN1, CYB5A, BRCA2, HSPD1, SERPINE2, HDAC10, CSF1R, THRA, TOP1, BRD2, IGFBP2, SCNN1A, ESR2, SLC6A4, CASP9, COG2, PDE4D, PPIL1, CCKAR, C1S, SELE, CHRNB4, PTPRG, ICAM1, ROCK2, PTGR3, ALOX12, ADH1B, GRIK1, NPBWR1, BCL2L1, ADRA2C, ANTXR2, F10, SFTPD, AR, FABP4, ZBTB43, RORA, ADRA1A, VRK1, CHDH, PTGR2, SULT1A1, ARNT, APOBEC3A, GEM, WDR77, BACE2, HYOU1, TLR1, CASR, TYMS, P2RY2, PDK3, EXOSC9, ADORA2B, STK24, MC1R, SMO, VAV1, DLG4, PSEN2, SSTR1, NTPCR, HSD11B2, NGFR, XIAP, TDO2, MAPK11, ADAM10, ST3GAL3, SERPINB1, ZHX2, NEK6, FUT7, RPS6KB1, BAG1, DGKZ, PPIH, CHRM3, PIM1, DRD5, OAT, RAB28, ORM1, SUCO, ADORA1, PSENEN, MAPK8, PDPK1, ZZZ3, IKBKB, CCR1, CCK, RARS1, SAE1, PRMT5, ART3, HDAC7, PHKG2, SYNJ1, ACVR1, MMP2, DGCR8, TSPO, CLK1, ITGA2B, S1PR2, STK11, ACOX1, NPC1, ITGA4, LCMT1, RAN, FNTA, NPY2R, HSD11B1, LCK, YAP1, MAOA, CYCS, CACNA1B, HRH2, CA1, NR1H3, FAAH, BDKRB1, JAK1, ARSB, MT-CO2, NCOR1, NCOR2, ALOX5, HCK, RELA, ASAH1, TAAR1, PRKX, PIR, PIK3R1, FGR, VWF, NME3, ADORA3, TP73, ITGAV, HTR1F, MAPKAPK2, HLA-A, ABCC2, CXCR3, PRSS8, BACE1, RAC1, HP, NEK2, PRDX6, CPA3, MAVS, PRKCZ, PLA2G2A, ALPL, NCBP1, AXL, CA9, BCL2A1, RXRA, F2, CDC7, PRKACA, MARK4, SIRT5, PTGIR, S1PR3, IGFBP6, PDE3A, CPM, FAS, STK16, MPL, STING1, TPH1, SSTR3, NR3C2, PGD, TGFBR1, CA5B, CCND3, SGK1, RXRB, NUDT21, NTSR1, DPP7, MOG, HTR5A, EPHB4, FGD1, CYP2C9, CHFR, PARP1, TEP1, SERPINA1, CST7, CXCR2, DHFR, SERPINB5, BUB1, GFPT1, MC5R, GBA1, RARA, PTGS2, ABL2, GRIN2B, SPON1, GSTT2, URI1, PDGFRB, GALK1, STS, MMP12, PLIN5, CA5A, ACADM, SCN9A, MUTYH, MAP2K2, CHEK1, PTPN11, DYRK2, IGF1R, CA14, IL1B, CHRNA4, PLOD1, DYRK1A, HRH4, RARG, ARHGAP31, HTR1B, ABCC1, CTSL, ADRA1D, SLC6A1, NR2E3, SLC25A6, CHRNA1, NPY5R, TNF, PNMT, PIK3CG, GGPS1, SRR, FOLH1, EGFR, NOS1, PDGFRA, SOAT1, HK1, S100A12, HSP90AA1, CA7, CHRM2, KDR, KIRREL3, GRB2, INSR, CDK9, SERPINB9, CCR8, DUS3L, PAK4, KDM4C, HDAC5, CD44, HDAC8, AQP5, PDE7A, PGR, F13B, GRK6, DUSP1, C1QA, HMSD, PGAM1, P2RY6, NR2F2, AOC3, GRK5, SLC22A12, CYP7B1, RAF1, GALE, IL18, SHBG, LY96, CD38, TREX1, TRPV1, EPOR, ATP6V1D, TLR4, FLT3, AVPR1A, GLS2, HNF4A, HSPA5, TEK, MAPK14, ESR1, UCHL3, NCF1, CASP7, LTC4S, ST14, LDLR, GCGR, KDM4E, EDNRB, CLK4, GRM1, CACNA1H, DCK, MAPK9, ITGB1, HTR4, CDK4, CHEK2, ADRB2, LGALS3, HK2, DOK2, MARK2, ACE2, PDF, SATB2, EHMT2, SCN3A, IGFBP5, VRK2, MVK, DEFA1, CNR1, KISS1R, SULT1E1, NME1, AHCY, HTR1A, ACACB, PRKCD, SGPL1, BCL9, TNNI3, PTPRS, PLAT, TF, PREP, GLP1R, DDX6, MSMB, ABCD2, PTGER2, PPOX, GRM2, KCNJ3, TACR1, UGT2B4, CA3, ADORA2A, MC4R, IL6, SCN5A, PRG4, DRD4, UBE2I, VCAM1, IMPA1, OXSR1, VDR, IRAK4, TFPI, BMP1, TKT, MRAP, CENPE, ITGB3, ACACA, KLF5, LGALS9, MKNK1, GRM5, GIPR, CCNA1, ALOX5AP, DLG5, SAT1, MPO, HDAC3, AGTR2, SIRT2, PMP2, LCN2, STK4, CLC, AVPR1B, APOM, CYP2C19, NME2, CD1B, FABP7, PRKAB1, P2RX7, SIRT3, PROC, SSTR2, ERBB2, DAPK2, CALCRL, KEAP1, PDE3B, GLRA1, UCHL1, PTPN7, PLAU, DPP4, NEK7, ADA, BST1, AURKA, FPR1, PAK1, CNR2, HRH3, MAPK1, F13A1, ADH1A, UPRT, OPRM1, HTR7, MYLK, PSEN1, COMT, AHSG, DAPK1, MGLL, RAMP1, CHRM5, AVPR2, AKR1C3, PDE9A, ERBB4, NFKB1, NR1H4, COL4A5, MT-CYB, OPRD1, ELAVL3, PLG, HTR2C, SIGMAR1, PTK2, PSMB9, CTSB, CA12, CDC25B, PYGL, TGM3, GYG1, TLR9, GABRG2, FUT4, DPEP1, DNMT1, DPP8, CDK5R1, HDAC6, HCCS, PIMREG, F7, HTR1E, BTK, EGLN1, STAT3, PTGDR, MIF, PRKAA1, ZAP70, PDK1, HTR3A, ITGAL, OPRK1, ERBB3, TGM2, ADRB3, MMP9, IL10, MTNR1B, CFTR, CCNE1, SULT2A1, MMP13, CCL13, AGT, PTGER3, CAT, CTSK, IL2, RXRG, PTPN1, KIF11, CYSLTR2, CHRM1, TIMM44, PDE10A, AKR1C1, ARSA, CA4, KIT, DAO, ACHE, DUSP3, BDKRB2, FYN, AMY1A, JAK2, MAP3K8, MMP16, GSTP1, EPHA5, PLK1, KIF5C, CLK3, P2RY1, PFKFB4, PTGS1, SLC6A2, SYK, PDE4A, NUAK1, GRM4, CYP2D6, HSP90AB1, IGFBP4, MTOR, SETD7, IDE, PTPRC, PRKCQ, ALOX15, CTDSP1, ALX3, TUBB2B, CTSS, ESRRG, PROCR, CA13, CDK5RAP1, AVP, S1PR1, PPBP, NOS2, EDNRA, GZMB, FNTB, GPR6, NMRK1, CRHR1, IFNB1, RNH1, SCN2A, SGMS1, ALDH2, DRD3, ECE1, CSNK2B, PYGO1, HTR2A, ITGB5, NQO2, MMP8, CD1C, GSTM2, TRPC1, MGMT, HTR1D, MDM4, CCR5, CCR2, RET, PRKACB, PIM3, LTB4R, GPRIN2, AKT1, CLK2, RORC, DHPS, SLC6A5, CDC25C, POU2F1, SCO2, CD3E, MBP, ANXA3, DDX50, CAPN1, SERPINE3, TLR2, FGFR1, LDHB, KDM1A, PPARG, LDHD, PCK2, AKR1B1, HIF1A, PLK4, CDK6, PDK2, VAMP3, PPIL3, C6orf58, CCKBR, CCR3, HINT1, CYP17A1, GSK3B, BCAT1, NFE2L2, CFB, MDH2, LCN1, OPRL1, CYP19A1, FXN, GLO1, IAPP, PTGER1, CSNK2A1, MCAT, BCL2, SLC5A1, GALR3, PRKCG, LMF1, ACAA1, IGFBP3, PPARD, CYSLTR1, NTSR2, TDP1, PIK3CD, IMPDH2, AKR1C2, GPBAR1, LIPE, RNF8, FLT4, CTSG, OXTR, NTRK3, JAK3, CDK12, DRD2, IGFBP1, ADRA2B, STAT1, BAK1, ADH5, HDAC1, CA6, ALK, UTS2R, S1PR4, PAOX, METAP2, SULT1B1, FES, HSD17B2, CYP1A2, CSK, ERN1, TNK2, PTGER4, HSPG2, FGF2, PTK2B, ADSL, FBP1, PRDX5, VRK3, ELANE, S1PR5, C5AR1, EPHA4, CCNB1, CASP3, THRB, CDC42, SDHD, CXCR4, DCTD

Column: Supplementaryfile4.xlsx-Supplementary_Material_4-TNF
Genes (471): ITGA2B, RPS6KB1, CHEK2, ITGA5, HLA-A, LDLR, JAK3, ALOX15, ADAM17, ROCK1, PLAU, ACE, CXCR2, SOD2, BCL2A1, NRP1, VRK1, PRKCE, F13B, STK24, MAPK9, OXTR, HMOX2, AURKB, CYP1A2, P2RX7, MIF, CA9, GRB2, LRRK2, CENPE, FUT4, DPP4, LYN, YAP1, FGFR1, TNNT2, BCL2L1, BAG1, MKNK1, SERPINB9, SERPINC1, EPHX2, CDK6, CAPN1, SIRT6, AGTR2, XDH, PGAM1, PSENEN, AURKA, DNMT1, SUCO, PCNA, NR1H3, VEGFA, PIK3R1, GFPT1, GSTM2, HYOU1, TREX1, NR3C2, CD3E, LY96, TTR, PSEN2, ICAM1, ADORA1, PRKCD, DYRK1A, IL6, CYP2D6, PAK4, CBX4, TLR9, SRC, PPARG, CDC25C, PDE9A, PLG, ERBB2, ACACB, FYN, NOX4, NFKB1, CDC42, PAH, KIF5C, FOLH1, BRCA2, ALOX12, HRH1, ROCK2, PRDX5, ACHE, MTOR, CACNA1H, CYP7A1, PRDX6, CCL5, CAT, PFKFB3, IKBKB, CDK1, ZAP70, F7, MAPK1, PARP1, PRKAB1, HDAC5, PTGER1, TGM2, TERT, GRIN2B, GSTP1, AOC3, GALE, ALOX5AP, CYP2C19, HDAC1, AXL, RAMP1, CASP8, C5AR1, PLAT, NGFR, FGF1, MYC, EHMT2, FURIN, NFE2L2, PSMB9, PSEN1, AKT2, CDK9, ITGB5, ITGAL, MAPK14, CA4, CASP7, PYGL, CES1, ARNT, PTPN11, PIK3CD, ECE1, CXCR4, TFPI, COMT, S1PR1, AGTR1, PTPRF, EPHA4, ANXA3, VCP, C1QA, MAP2K1, PREP, PLK4, MAOA, IL18, F2, BACE2, MCL1, TUBB2B, DCTD, HP, ADAM10, S100B, APEX1, AQP5, MAPK8, IDO1, BDKRB1, NCSTN, TLR2, HNF4A, PROC, IRS1, NCOR1, ABL2, REN, PIM1, SIRT1, FADS1, PSMC5, P2RY6, PDK1, GRM5, NAMPT, ADA, F10, CXCL8, AGT, NQO1, F13A1, EDNRA, ACE2, HSP90AB1, TLR4, SMO, ABL1, MERTK, DGCR8, HSD11B1, ITGB1, HCK, CA1, MMP13, SOAT1, MAPK3, SELE, HK2, SGK1, ABCG2, CA2, PRSS3, HSPA5, CAD, MAPT, SERPINE2, CDK4, PNP, KIF11, CACNA1B, SLC29A1, GEM, PRKCQ, NOS3, NOS2, CYSLTR1, TNNI3, PAK1, KEAP1, TOP2A, GCGR, PTPN22, PGD, CTSD, NR1H4, TLR1, FAS, DDX50, ADORA3, LCK, MMP3, ADRB2, PDGFRB, EDNRB, F2R, MMP8, HDAC6, AKR1B1, ELANE, RIPK2, SIRT2, RELA, SAT1, F3, WEE1, HSD17B2, GRIN1, PRKACA, CHRM3, VWF, CYP2C9, CASR, FGR, PIK3CG, TACR1, MBP, TRPV1, UCHL3, IRAK4, STAT1, S1PR3, PTPN2, PRKAA1, SQLE, KDR, SCNN1A, IL1B, RAC1, PTGS2, ALDH2, PRKACB, CDK5, IDI1, ADRB1, GCK, SLC6A2, CTSS, FKBP1A, PIK3CA, MC1R, SERPINE1, DRD2, GIP, DAPK1, PTPRG, MAPKAPK2, OAT, PRKAA2, PIM2, IKBKG, GSK3B, CASP3, PRKCZ, HBB, TBXA2R, APP, NR3C1, CASP9, GRIK1, FGF2, SLC9A1, HMGCR, CTSB, HTR2A, PTPRS, OPRK1, C3, EPAS1, ARSB, CHRNA1, NR1H2, ADK, GZMB, FLT1, CNR1, ITGAV, ADRA2A, PLK1, FBP1, ST14, RET, MMP9, PDE3A, MAP2K2, HDAC2, AKT1, TSPO, MVK, ALOX5, DUSP3, MPO, BACE1, BUB1, MRAP, PLA2G2A, CYSLTR2, TRPC1, CCR5, AHR, STAT3, IMPDH2, NR2F2, MMP12, ADORA2A, ARSA, KIT, PTGIS, MGLL, MAVS, IGFBP2, STK11, CXCR1, NOS1, HDAC4, FABP4, VDR, MET, TNKS2, GRM1, MDM2, CNR2, IGFBP5, CDK2, MMP2, CD38, SLC6A9, HMOX1, BCHE, CCNB1, CYP7B1, ABCB1, HSP90AA1, ERN1, PTGES, FGD1, EPOR, RARA, TKT, TPX2, HIF1A, NPC1, GHSR, ADORA2B, PTK2, ABCB11, PRCP, TGFBR1, MARK4, SCN5A, NTSR1, CHRNA4, ATP1A1, CBR1, PRSS2, TYRO3, PIK3CB, PTPRC, BDKRB2, IL2, PDE5A, CCNA2, LGALS3, PPARD, QPCT, ADSL, PTGS1, PDGFRA, AKR1C1, CASP1, TGM3, PRKCA, JAK1, BCL2, RAN, BTK, CYP3A4, JAK2, TF, CD44, FAAH, PTGER4, PTPN6, XIAP, MYLK, VCAM1, PDIA6, DLG4, SYK, ERBB3, DHFR, PRKCG, VRK2, OPRM1, ANXA5, IGF1R, C1QB, ABCC1, C1S, CFTR, PRKCB, IL10, SERPINB5, PDPK1, BRAF, RAF1, EGFR, TYMS, ESR1, ITGB3, ALDOA, TUBA1A, MMP1, ITGA4, RORA, MMP7, PPARA
